Paper: PMC8819234
Gene lists read by software from the paper's tables and supplementary files (Rummagene). Names were converted to human gene symbols, whatever the organism studied; row order is not kept.

Column: IJPH-50-1993.nxml--Unnamed_0
Caption: There were 38,304 deaths among adults aged 25 and above in Ningbo in 2015. **Table 1**  The number of deaths and PAF attributed to elevated SBPIHDIstrokeHstrokeRHDECMAAHHDAPOCHDTotal
Genes (6): AOPEP, CHDH, TEAD1, RHD, ATP2C1, MMRN1
